Paper: PMC9844606
Gene lists read by software from the paper's tables and supplementary files (Rummagene). Names were converted to human gene symbols, whatever the organism studied; row order is not kept.

Column: CAM4-12-412-s005.xlsx-Sheet1-Results_of_venn_analysis
Caption: analysis, four core genes (ASCL2, RNF43, LY6G6D, and AXIN2) were obtained (Figure 2D; Table **S6**)  Table S6  Click here for additional data file
Genes (5): AXIN2 DPEP1 ASCL2 LY6G6D RNF43

Column: CAM4-12-412-s009.xlsx-Sheet1-Differential_Gene_Expression_Analysis_in_GSE74602
Caption: p value <0.05 and | log2 FC| > 1.5 (Figure 2B,C; Tables S4 and **S5**)  Table S5  Click here for additional data file
Genes (214): IQGAP3 CXCL1 COL1A1 ABCA8 HSPE1 ESM1 SLC4A4 CDK4 LRP8 UHRF1 PYY MYEOV AQP8 DNASE1L3 FAM107A ANPEP CLDN2 HSPB6 BRIX1 REG1A RAD51AP1 ENC1 PTTG1 MEP1A ST6GALNAC6 GPT MYH11 ABCG2 PAQR4 PRPH DDX21 HSD17B2 CDH3 FOXQ1 GPX3 MYC CLDN8 TCN1 NFE2L3 RNF150 REG1B TESC PBK CXCL8 ZG16 ITPKA MMP3 MT1G ITGA2 MMP11 CKS2 SLC6A14 FLNC JCHAIN CD163L1 PHLDA1 SERPINB5 CDC20 TOMM34 NCAPG GINS2 SLC51B GUCA2B ATP1A2 TUBAL3 BEST4 TROAP SOX9 PUS7 NPY MT1M BUB1 CTHRC1 TTK ADH1A RBPMS2 CA2 EEF1E1 HMMR CEP55 VSIG2 MYOM1 SLCO4A1 SCGN SCNN1B LMNB2 SELENOP S100P TMIGD1 MELK TNFRSF13B LY6G6D SLC12A2 SLC7A5 KIF20A KRT20 INSL5 CCNO MT1F CFD BEST2 ADAMDEC1 SCARA5 PRDX4 TRPM6 GUCA2A HMGCS2 CASQ2 CLDN23 SCD PRC1 TK1 PLAC9 SLC16A9 LCN2 TMEM171 CENPA NUSAP1 CNN1 PNCK SCIN TRIP13 ANLN MMP7 CENPN FABP1 S100A11 CCL19 SFRP1 SLC26A3 MMP10 CXCL2 MAD2L1 MCM4 CDCA5 CLCA4 CCL23 CA1 MAMDC2 SLC26A2 DLGAP5 PAICS DTL MCM2 CCNB2 HHLA2 LAPTM4B KRT80 TRIB3 LGALS2 ASF1B VSNL1 DKC1 C7 CENPF SMPDL3A PDK4 SDCBP2 FABP4 TSPAN1 FHL1 AXIN2 HOXB8 VIP CSE1L TPX2 AURKA SLC17A4 CDCA3 KRT24 ASCL2 DPT RNF43 CHGA FASN TNFRSF17 OTOP2 CEMIP TEX11 GDF15 CLDN1 SNRPF CCNA2 DPEP1 TOP2A CEACAM7 BUB1B AKR1B10 PLCD1 EPB41L3 CA12 CA4 ACTG2 DES RPS7 CLEC3B LRRC19 SELENBP1 STC2 CDKN3 AHCY MTHFD1L ETV4 TMEM97 ASPM SPINK1 UBE2T SALL4 CCNB1 TYMS MS4A12 HAND1 MMP1 CELSR3

Column: CAM4-12-412-s008.xlsx-Sheet1-Differential_Gene_Expression_Analysis_in_TCGA-COAD
Caption: an adjusted p value <0.05 and | log2 FC| > 1.5 (Figure 2B,C; Tables **S4**)  Table S4  Click here for additional data file
Genes (357): FUCA1 ENC1 MYL9 CYBRD1 PCSK9 S100A11 JCHAIN EDN3 FLNC MMP1 CHRDL1 CTHRC1 SPP1 TRPM6 CITED2 TNFRSF12A MYC SGK1 PDX1 SMIM14 MT-ND6 CFD TUBAL3 SLC9A2 FGL2 UGP2 SLCO2A1 MT1E CXCL1 FHL1 H1-2 MMP11 SFRP1 TXNIP CCL19 KLF4 C1QA AHCYL2 MMP3 ABHD3 GPAT3 IQANK1 FAM3D B4GALNT2 CAVIN2 CLDN23 MT1G CPM IL6R ADAMDEC1 LARGE2 SLC51B PYCR1 IGLL5 DCN NKX2-3 SECTM1 SLC51A CDH3 TMEM82 BMP3 FBLN1 MYO1A GDPD2 GCG USP2 GTF3A TDP2 MOGAT2 AOC3 TPSG1 KRT20 SLC26A2 HSD11B2 BEST2 UGT2B17 HILPDA ABCG2 DHRS9 ST6GALNAC1 FOXQ1 VSIG2 PTGS1 OTOP2 MEP1A SFRP2 CEMIP B3GALT5 ATP8B1 DHRS11 VIP ENTPD8 PDK4 AOC1 ACADS LY6G6D MT1H PRELP SLC9A3 PRSS22 GPX3 CLCA1 CMBL AQP8 GPA33 MAOA ACTG2 SYNM CWH43 PBLD PSAT1 APPL2 BTNL3 CDHR2 ITM2A TPX2 NFE2L3 BCAS1 PGGHG FXYD5 FABP1 TMEM37 PADI2 BTNL8 DES LYPD8 MYH11 UGT1A10 CLDN8 ACAA2 CLEC3B PTPRH CA7 SLC17A4 PHGR1 B3GNT7 MAMDC2 CA1 PLCD1 TMT1A HIGD1A ARL14 TRIB3 CLCA4 SULT1A2 TACSTD2 PDE9A SULT1B1 CA12 SLC7A5 MMP28 SMPDL3A ISX KLK10 ETV4 RETNLB GUCA2A MAB21L2 GPR15 NXPE1 GGT6 HHLA2 EMP1 TRIM29 TMIGD1 B3GNT6 CHGA GREM2 CLDN1 AGR3 AKR1B10 CD177 CCL13 SLC6A6 C11orf86 GSN SLC25A23 PRKACB KRT80 PARM1 PCK1 HSD17B2 FOLR2 SLC6A19 TMEM238L CXCL12 SPARCL1 SYNPO2 KRT23 CCDC69 CES2 SELENOP SCARA5 SMPD1 CST1 NOTUM APOBR TMEM72 SERPINB5 KLK6 ANPEP PAPSS2 CCL21 OGN CCL28 GDF15 LYVE1 TGFBI SELENBP1 MT1X IFITM1 PLPP1 TMEM171 C1orf115 ALPI AKAP19 TSPAN7 ZG16 TESC CXCL3 ITM2C MS4A12 NR3C2 TAGLN PGM5 RNF43 CCND1 DPT CHP2 MGP REG3A CA4 MMP7 SRPX2 CXCL8 LCN2 PIGR GNA11 HEPACAM2 ENTPD5 MT1F MYBL2 ST6GALNAC6 HMGCS2 NAAA SCNN1B CLDN2 SLC39A5 MT2A COL1A1 FXYD3 LGALS2 CNTFR REG1A MZB1 GUCA2B TMEM236 SCD PLN UGT2B15 MYLK DPEP1 BEST4 ADH1C PYY ITLN1 AZGP1 SI HBB TNS1 PLAC8 SDCBP2 IGFBP6 CDKN2B CA9 PHLDA1 CD79A UBE2C SST UGT2A3 SOX9 LDHD INSL5 CKB FCGBP RETSAT CNN1 CEACAM1 TNS4 ETHE1 TIMP1 TMCC3 CPNE7 MPEG1 ACKR1 STMN2 PIGZ ASCL2 SRPX MT1M F13A1 CASP7 TST HOXB8 PPP1R14D GRIN2D COXFA4L3 GPT ATP2A3 GCNT3 MFAP4 UGDH GDPD3 PKIB DEFB1 ATOH1 BGN SCGN FABP2 LRRC19 HPGD CA2 MUC2 TNFRSF17 TSPAN1 ADH1B HSPB6 PLAAT2 SLC26A3 XDH CLU BEX4 GPR15LG CDC25B CEACAM7 PI16 MALL LGALS4 SLC4A4 DNASE1L3 HRCT1 AXIN2 SPIB NXPE4 ADTRP C7 LMOD1 CES3 AREG HSPB8 PDCD4 TP53INP2 CLIC5 CDHR5 SLCO4A1 SLC44A4 S100P
